Gene lists read by software from the paper's tables and supplementary files (Rummagene). Names were converted to human gene symbols, whatever the organism studied; row order is not kept.

Genes (21): AGAP2, ANK2, BAZ2B, BHMT, CIC, DCP2, DNAI1, ENPP2, GATD1, GKN1, INTS8, MCCC2, MED16, PI4KB, PLD5, PRR3, RTF1, SEPTIN7, SLIT2, SNX19, ZBED1
Column: ao2c02502.nxml--short_name
Caption: in Figure 2 is a typical fragmentation pattern for the crosslinked peptides listed in **Table 1**  Naturally Occurring KQ Isopeptide Crosslinks in SH-SY5Y CellsANK2GKN1PLPL8AGAP2RTF1MCCBSPTC2PSA7SEPT7SNX19GATD1INT8NDUB7CH60SLIT2DNAI1BAZ2BSEM3ABAHC1PLD5DCP2BHMT1ZBED1CICPRR3ENPP2ZBT41MED16PI4KB

Paper: PMC9245130
